Paper: PMC9969232
Gene lists read by software from the paper's tables and supplementary files (Rummagene). Names were converted to human gene symbols, whatever the organism studied; row order is not kept.

Column: RA-013-D3RA00072A-s002.xlsx-Saliva-Gene
Genes (2158): A1BG A2M A2ML1 AARS1 AASDHPPT ABCE1 ABHD14A ABHD14B ABR ACAA1 ACAA2 ACADM ACADVL ACAP1 ACAP2 ACAT1 ACAT2 ACBD3 ACLY ACO1 ACO2 ACOT7 ACP1 ACP3 ACP5 ACSL1 ACSS2 ACTB ACTBL2 ACTC1 ACTL6A ACTN1 ACTN2 ACTN3 ACTN4 ACTR2 ACTR3 ACTR3B ACY1 ACYP1 ADA2 ADAM10 ADAM15 ADAMTS3 ADD1 ADD3 ADGRG1 ADH5 ADH7 ADIRF ADISSP ADK ADPGK ADPRS ADRM1 ADSL ADSS2 AEBP1 AFM AGA AGAP2 AGFG1 AGL AGO1 AGR2 AGR3 AGRN AGT AHCY AHNAK AHNAK2 AHSA1 AHSG AIF1L AIP AK1 AK2 AKAP12 AKR1A1 AKR1B10 AKR1C2 AKR1E2 AKR7A2 AKT2 ALAD ALB ALDH16A1 ALDH1A1 ALDH1A3 ALDH2 ALDH3A1 ALDH7A1 ALDH9A1 ALDOA ALDOC ALK AMBP AMPD3 AMY1C ANG ANGPT1 ANGPTL1 ANKK1 ANKRD13A ANKRD44 ANOS1 ANP32A ANP32E ANPEP ANXA1 ANXA11 ANXA2 ANXA3 ANXA4 ANXA5 ANXA7 AP1G1 AP1M1 AP2A1 AP2A2 AP2B1 APAF1 APBB1 APBB1IP APCDD1L APCS APEH APEX1 API5 APIP APLP2 APMAP APOA1 APOA2 APOA4 APOB APOBR APOC1 APOC3 APOD APOE APOH APOL1 APOL2 APP APPL1 APRT AQR ARAP1 ARCN1 ARF5 ARFIP1 ARG1 ARHGAP1 ARHGAP25 ARHGAP4 ARHGAP45 ARHGAP9 ARHGDIA ARHGDIB ARHGEF1 ARMCX3 ARPC1A ARPC2 ARPC4 ARPC5 ARRB2 ASAH1 ASAP1 ASL ASMTL ASPH ASS1 ATG3 ATG7 ATIC ATP2A1 ATP2A2 ATP2A3 ATP5F1A ATP5F1B ATP6AP1 ATP6AP2 ATP6V1A ATP6V1B1 ATP6V1B2 ATP6V1C1 ATP6V1E1 ATP6V1F ATP6V1G1 ATP6V1H ATRN ATXN3 AZGP1 AZU1 B2M B3GAT3 B3GNT2 B3GNT3 B3GNT9 B4GALT1 B4GALT4 BAG3 BASP1 BCAN BCR BDH2 BICD2 BID BIN1 BIN2 BKGD BLMH BLOC1S1 BLVRA BLVRB BMP3 BNIP2 BPGM BPI BPIFA1 BPIFA2 BPIFB1 BPIFB2 BPIFB4 BPNT2 BPTF BRAF BRK1 BROX BSDC1 BTF3 BTK BUB3 C11orf58 C19orf33 C1GALT1 C1GALT1C1 C1QC C1QTNF3 C1R C1RL C1S C1orf116 C2 C3 C4B C4BPA C5 C6 C6orf58 C7 C8A C8B C8G C9 CA1 CA13 CA2 CA6 CAB39 CAB39L CACYBP CALB2 CALM1 CALML3 CALML5 CALR CALU CAMKK2 CAMP CAND1 CANT1 CANX CAP1 CAPG CAPN1 CAPN2 CAPNS1 CAPZA1 CAPZA2 CAPZB CARD8 CARHSP1 CARM1 CASP1 CASP14 CASP3 CAST CAT CBFB CBL CBR1 CBR3 CBX1 CBX3 CBX5 CCDC43 CCDC6 CCDC88B CCDC9 CCL28 CCN1 CCT2 CCT3 CCT4 CCT5 CCT6A CCT7 CCT8 CD109 CD14 CD2AP CD44 CD55 CD58 CD59 CD74 CD81 CD9 CDA CDC37 CDC42 CDC50A CDCP1 CDH1 CDK1 CDK6 CDSN CEACAM1 CEACAM5 CEACAM6 CEACAM8 CEL CELF2 CELSR2 CENPF CEP170 CERT1 CES1 CES2 CFB CFH CFHR1 CFI CFL1 CGREF1 CHAD CHD2 CHD6 CHI3L1 CHI3L2 CHID1 CHIT1 CHKB CHMP1B CHMP2A CHMP3 CHMP4A CHMP4B CHMP4C CHMP5 CHMP6 CHORDC1 CHST1 CHST14 CHST6 CHST8 CIAO1 CIAO2A CIAPIN1 CKAP4 CKAP5 CKB CKM CKMT2 CLCA4 CLEC3B CLIC1 CLIC6 CLINT1 CLIP1 CLSTN1 CLSTN3 CLTB CLTC CLUL1 CMPK1 CNBD1 CNDP1 CNDP2 CNN2 CNP CNPY2 COASY COL14A1 COL18A1 COL1A1 COL21A1 COL6A1 COL6A2 COMT COPA COPB2 COPE COPS2 COPS3 COPS4 COPS5 COPS6 COPS7B COPZ1 CORO1A CORO1B CORO1C CORO6 CORO7 COTL1 CP CPA4 CPB2 CPD CPE CPM CPN1 CPNE3 CPPED1 CPQ CPXM2 CR1 CRABP2 CRACR2A CREB3L1 CREG1 CRIP1 CRISP3 CRISPLD1 CRISPLD2 CRK CRKL CRLF3 CRNN CRTAP CRYAB CRYBG1 CRYL1 CRYM CRYZ CS CSDE1 CSE1L CSK CSN2 CST1 CST2 CST3 CST4 CST5 CST6 CSTA CSTB CTBP1 CTBS CTHRC1 CTNNA1 CTNNB1 CTNNBIP1 CTPS1 CTSB CTSC CTSD CTSF CTSG CTSL CTSO CTSS CTSV CTSZ CTTN CUL2 CUL3 CUL4B CUTA CXorf38 CYB5R1 CYB5R2 CYB5R3 CYB5R4 CYBA CYBB CYCS CYFIP1 CYRIA CYRIB CYTH1 CZIB DAG1 DARS1 DBI DBNL DCAF7 DCD DCK DCN DCPS DCTN1 DCTN2 DCTN6 DCXR DDAH1 DDAH2 DDB1 DDI2 DDX17 DDX39A DDX3X DDX42 DECR1 DEF6 DEFA1 DENR DERA DES DHRS11 DHX15 DHX9 DIAPH1 DIPK2A DKK3 DLD DLG1 DMBT1 DMKN DNAH5 DNAJA2 DNAJB1 DNAJB11 DNAJB6 DNAJB9 DNAJC3 DNAJC5 DNAJC7 DNAJC9 DNASE1 DNASE2 DNM1L DNM2 DNMT1 DOK1 DOK3 DPM3 DPP3 DPP4 DPP7 DPP9 DPYSL2 DRC9 DRG1 DSC1 DSC2 DSC3 DSG1 DSG2 DSG3 DSP DTYMK DUSP3 DYNC1I2 DYNC1LI1 DYNLL1 DYNLRB1 DYNLT1 ECHS1 ECI1 ECM1 EEF1A1 EEF1B2 EEF1D EEF1G EEF2 EFEMP2 EFHD1 EFHD2 EFNA1 EGF EGLN1 EHD1 EHD4 EIF1AX EIF2S1 EIF2S3 EIF3B EIF3CL EIF3D EIF3G EIF3I EIF3J EIF3L EIF4A1 EIF4A2 EIF4B EIF4E EIF4E3 EIF4G1 EIF4G2 EIF4H EIF5 EIF5A EIF5A2 EIF5B EIF6 EIPR1 ELANE ELMO1 ELN EMC8 EML2 EML3 EML4 ENDOD1 ENDOU ENO1 ENO2 ENO3 ENPP3 EPB41 EPCAM EPHB4 EPHX2 EPN1 EPRS1 EPS15L1 ERAP1 ERH ERO1A ERO1B ERP29 ERP44 ESD ETF1 ETFA ETFB ETHE1 EVI2B EVPL EWSR1 EXOSC1 EZR F11R F12 F13A1 F2 F5 FADD FAH FAHD1 FAHD2A FAM107B FAM110B FAM114A1 FAM114A2 FAM20A FAM20C FAM3B FAM3C FAM3D FAM53B FARSB FASN FAT2 FBLN1 FBLN2 FBLN5 FBP1 FBXO10 FBXO6 FCGBP FCGR3A FCGR3B FCHO1 FCN1 FCRL5 FDPS FEN1 FERMT3 FETUB FGA FGB FGD3 FGD4 FGFRL1 FGG FGR FH FIGNL1 FKBP1A FKBP3 FKBP4 FKBP5 FLG FLG2 FLII FLNA FLNB FLOT1 FLRT1 FMNL1 FMOD FN1 FNBP1 FOLH1 FPR1 FSCN1 FSTL1 FTH1 FUBP1 FUCA1 FURIN FUS FUT3 FUT6 FUT8 G3BP1 G3BP2 G6PD GAA GABARAP GABARAPL1 GABARAPL2 GAL3ST2 GALC GALE GALK1 GALK2 GALNT1 GALNT10 GALNT12 GALNT14 GALNT16 GALNT18 GALNT2 GALNT3 GALNT4 GALNT5 GALNT6 GALNT7 GALT GAN GANAB GAPDH GARS1 GAS6 GAS7 GATD3 GBE1 GBP2 GBP5 GBP6 GC GCA GCC2 GCLM GCNT3 GCSH GDI1 GDI2 GET3 GET4 GFPT2 GFUS GGA1 GGA3 GGCT GGH GGT6 GIMAP4 GIT2 GLA GLB1 GLG1 GLIPR2 GLO1 GLOD4 GLRX GLT8D1 GLTP GLUD1 GLUL GM2A GMDS GMFB GMFG GMIP GMPPA GMPPB GMPS GNA12 GNAI2 GNAI3 GNAO1 GNAS GNB1 GNB3 GNG12 GNPDA1 GNPTG GNS GOLM1 GOLM2 GOLPH3 GORASP1 GOT1 GOT2 GP2 GPC1 GPC4 GPCPD1 GPD1L GPI GPLD1 GPRC5B GPRC5C GPX1 GPX3 GPX4 GRB2 GREM2 GRHPR GRK2 GRK6 GRN GSDMA GSDMB GSDMD GSK3A GSN GSPT1 GSR GSS GSTA1 GSTA4 GSTK1 GSTO1 GSTP1 GYG1 GYS1 H1-2 H1-5 H2AC12 H2AC6 H2AX H2BC12 H2BC21 H3C11 H4C16 H6PD HADHA HAGH HAL HAPLN1 HARS1 HARS2 HBA2 HBB HBD HBS1L HCK HCLS1 HDAC2 HDDC2 HDDC3 HDGF HEBP1 HEBP2 HEXA HEXB HGS HIBADH HIBCH HIKESHI HINT1 HINT3 HK1 HK2 HK3 HLA-A HLA-B HLA-C HLA-E HLA-F HLA-G HMBS HMGA1 HMGB1 HMGB2 HMGCS1 HMGN2 HNMT HNRNPA1 HNRNPA2B1 HNRNPA3 HNRNPAB HNRNPC HNRNPD HNRNPF HNRNPH1 HNRNPH3 HNRNPK HNRNPL HNRNPR HNRNPU HNRNPUL1 HNRNPUL2 HOOK3 HP HPR HPRT1 HPSE HPX HRAS HRG HS1BP3 HS3ST3B1 HSBP1 HSD17B10 HSDL2 HSP90AA1 HSP90AB1 HSP90B1 HSPA13 HSPA1B HSPA1L HSPA2 HSPA4 HSPA4L HSPA5 HSPA8 HSPA9 HSPB1 HSPB8 HSPD1 HSPE1 HSPG2 HSPH1 HTATIP2 HTN1 HTN3 HTRA1 HUWE1 HYAL1 HYOU1 HYPK IARS2 ICAM1 ICAM3 ICOSLG IDE IDH1 IDH2 IDH3B IDUA IFI16 IFI35 IFIT2 IFITM1 IFT27 IGF2R IGFALS IGFBP2 IGFBP3 IGFBP4 IGFBP5 IGFBP7 IGLL1 IGSF8 IL16 IL18 IL1A IL1RAP IL1RN IL36A IL36G IL36RN IL6ST ILF2 ILF3 IMPA1 IMPA2 IMPDH1 IMPDH2 INHBA INHBB INPP5B INPP5D INSYN2A IPO5 IPO9 IQGAP1 IQGAP2 IQSEC1 IRAK4 IRGQ ISLR ISOC1 IST1 ITGAM ITGB2 ITIH1 ITIH2 ITIH3 ITIH4 ITLN1 ITM2C IVD IVL JADE1 JCHAIN JPT1 JUP KARS1 KATNAL1 KCNB1 KCTD12 KHDRBS1 KHDRBS2 KHSRP KIAA0319L KIAA0513 KIAA0930 KIF13A KIF13B KIF1B KIF5B KLK1 KLK10 KLK11 KLK12 KLK13 KLK14 KLK5 KLK6 KLK7 KLK9 KLKB1 KNG1 KPNB1 KRAS KRT1 KRT10 KRT12 KRT13 KRT14 KRT16 KRT17 KRT18 KRT19 KRT2 KRT23 KRT3 KRT33A KRT35 KRT36 KRT4 KRT5 KRT6A KRT6B KRT7 KRT73 KRT74 KRT75 KRT76 KRT77 KRT78 KRT8 KRT82 KRT83 KRT84 KRT85 KRT9 KTN1 KYAT3 LACRT LAD1 LAMA3 LAMA4 LAMB2 LAMC1 LAMC2 LAMP1 LAMTOR1 LAP3 LARP1 LASP1 LBP LBR LCN1 LCN15 LCN2 LCP1 LCP2 LDHA LDHB LDLR LFNG LGALS1 LGALS3 LGALS3BP LGALS7 LGALSL LGMN LHPP LILRA3 LILRB2 LIMK2 LMAN1 LMAN2 LMNA LMNB1 LOX LPO LRBA LRG1 LRP2 LRPAP1 LRRC26 LRRC47 LRRFIP1 LRSAM1 LSM3 LSM4 LSM6 LSM7 LSP1 LSR LTA4H LTBP1 LTBP2 LTBP3 LTF LUC7L2 LUM LXN LY6D LY75 LYN LYNX1-SLURP2 LYPD2 LYPD3 LYPLA1 LYPLA2 LYZ LZIC LZTFL1 MAB21L4 MACF1 MACROH2A1 MAMDC2 MAN1A1 MAN1A2 MAN1B1 MAN2A1 MAN2B1 MANBA MANF MANSC1 MAP1S MAP2K1 MAP2K2 MAP2K3 MAPK1 MAPK14 MAPK3 MAPKAP1 MAPKAPK2 MAPKAPK3 MAPRE1 MAPRE2 MARCKS MARK3 MAT2A MAT2B MATN4 MCFD2 MCTS1 MDH1 MDH2 MDK ME1 ME2 MEFV MELTF MEMO1 METAP1 METAP2 METRN METTL26 MGAM MGAT1 MGAT2 MGAT4A MGAT5 MGLL MGP MIA MIA3 MICAL1 MINDY1 MINDY3 MINPP1 MLEC MLKL MMP1 MMP12 MMP7 MMP8 MMP9 MNDA MOB1A MOSPD2 MPO MPP1 MRI1 MROH5 MRPS18B MSLN MSN MSRA MSRB1 MST1 MTAP MTHFD1 MTHFS MTMR3 MTPN MUC1 MUC16 MUC2 MUC4 MUC7 MUCL1 MVK MVP MYCBP MYDGF MYH1 MYH11 MYH14 MYH7 MYH9 MYL11 MYL12B MYL6 MYO1F NAA10 NAA50 NAAA NACA NADK NAE1 NAGA NAGK NAGLU NAMPT NANS NAP1L4 NAPA NAPB NAPRT NARS1 NAXD NAXE NBEAL2 NCCRP1 NCF1 NCF2 NCF4 NCK1 NCKAP1 NDEL1 NDRG1 NDRG2 NDRG3 NDST1 NECAP2 NECTIN1 NECTIN2 NECTIN4 NEDD4 NEK2 NEK9 NENF NEU1 NEU2 NHERF1 NHLRC2 NIBAN1 NIBAN2 NIF3L1 NIT1 NIT2 NLRC4 NME1 NME2 NME3 NMI NOMO3 NONO NPC2 NPEPL1 NPEPPS NPLOC4 NPM1 NPNT NQO1 NQO2 NRBF2 NRBP1 NRP1 NSF NSFL1C NT5C NT5C2 NT5C3A NT5DC1 NUB1 NUBP1 NUCB1 NUCB2 NUCKS1 NUCLEOLIN NUDC NUDT15 NUDT2 NUDT3 NUDT4 NUDT5 NUDT9 NUMB NUTF2 OAF OGA OGFR OLA1 OLFM4 OLR1 OPLAH ORM1 ORM2 OS9 OSBP OSBPL11 OSBPL1A OSBPL2 OSBPL9 OSTF1 OTUB1 OTUD6B OTULIN OXCT1 OXR1 OXSR1 P4HB PA2G4 PABPC1 PACS1 PACSIN2 PADI2 PAFAH1B1 PAFAH1B2 PAFAH1B3 PAICS PAK1 PAK2 PAM PANK2 PAPSS1 PARK7 PARP4 PARPBP PAXX PBDC1 PCBP1 PCBP2 PCDHA11 PCDHA13 PCDHGB1 PCDHGB7 PCMT1 PCNA PCNP PCOLCE PCSK1N PCSK5 PCYT1A PCYT2 PDCD5 PDCD6IP PDE12 PDGFA PDGFC PDGFD PDIA3 PDIA4 PDIA6 PDLIM5 PDXK PDZK1IP1 PEA15 PEBP1 PEBP4 PEF1 PER2 PFAS PFDN1 PFDN2 PFDN4 PFDN6 PFKFB2 PFKFB4 PFKL PFKP PFN1 PGAM1 PGD PGK1 PGK2 PGLS PGLYRP1 PGLYRP2 PGM1 PGM2 PGM2L1 PGM3 PGRMC1 PHGDH PHPT1 PI3 PICALM PIGR PIK3AP1 PIK3C3 PIK3CB PIK3CD PIK3IP1 PIK3R1 PIP PIP4K2A PIP4K2C PITHD1 PITPNA PITPNB PKM PKN1 PLA2G2A PLA2R1 PLAA PLBD1 PLCB2 PLCB3 PLCD1 PLCG2 PLCL2 PLEC PLEK PLEKHO2 PLG PLGRKT PLIN3 PLOD1 PLOD2 PLOD3 PLPBP PLS3 PLTP PLXNB2 PMM2 PMPCA PNP PODXL PODXL2 POF1B POLR2G POLR2H POMGNT1 PON1 PON3 PPA1 PPAT PPIA PPIB PPID PPIL1 PPIP5K1 PPL PPM1A PPM1B PPM1F PPM1L PPME1 PPP1CA PPP1CB PPP1CC PPP1R12A PPP1R12C PPP1R14B PPP1R2 PPP1R3D PPP1R7 PPP1R9B PPP2CA PPP2R1A PPP2R1B PPP2R2C PPP2R5A PPP3CA PPP3CB PPP5C PPP6C PPP6R1 PPP6R3 PPT1 PRADC1 PRAM1 PRB3 PRCP PRDX1 PRDX2 PRDX4 PRDX5 PRDX6 PRELP PREP PREX1 PRH2 PRKAA1 PRKACA PRKAR1A PRKAR2A PRKCB PRKCD PRKCSH PRMT1 PROC PROM1 PROS1 PROZ PRPSAP1 PRR27 PRR4 PRSS2 PRSS27 PRSS8 PRTN3 PSAP PSCA PSD4 PSMA1 PSMA2 PSMA3 PSMA4 PSMA5 PSMA6 PSMA7 PSMB1 PSMB2 PSMB4 PSMB5 PSMB6 PSMB7 PSMB8 PSMC1 PSMC3 PSMC5 PSMC6 PSMD1 PSMD10 PSMD11 PSMD14 PSMD2 PSMD3 PSMD6 PSMD9 PSME1 PSME2 PSMF1 PSTPIP1 PSTPIP2 PTBP1 PTGDS PTGR1 PTK2B PTK7 PTMA PTMS PTN PTPA PTPN11 PTPN12 PTPN6 PTPN7 PTPRE PTPRF PTPRJ PTPRK PTPRN2 PTPRS PTX3 PXN PYCARD PYGB PYGL PYM1 PZP QARS1 QPCT QSOX1 RAB10 RAB11B RAB13 RAB14 RAB15 RAB18 RAB19 RAB1A RAB1B RAB21 RAB27A RAB2A RAB2B RAB33A RAB33B RAB35 RAB38 RAB3D RAB4B RAB5B RAB5C RAB7A RAB8A RAB8B RAB9A RAB9B RABGGTA RAC2 RACK1 RAD23B RAE1 RAF1 RALA RALB RALBP1 RALGAPA1 RAN RANBP3 RAP1A RAP1B RAP1GDS1 RAPH1 RARRES1 RASGRP2 RASGRP4 RASSF2 RBBP4 RBCK1 RBM3 RBM8A RBP4 RBP7 RCN1 RCSD1 RDX REL RENBP REPS2 RETN REXO2 RGS18 RHEB RHOA RHOG RIGI RIMKLA RIPOR2 RNASE1 RNASE2 RNASE3 RNASE4 RNASE7 RNASEH2B RNASET2 RNH1 RNPEP RO60 RPA1 RPA2 RPA3 RPIA RPL10A RPL12 RPL13 RPL22 RPL23 RPL23A RPLP0 RPS12 RPS14 RPS19 RPS21 RPS28 RPS3A RPS4X RPS4Y1 RPS6KA1 RPS6KA3 RPS7 RRAGB RRAGC RRBP1 RSU1 RTCB RXRG S100A11 S100A12 S100A13 S100A14 S100A16 S100A2 S100A4 S100A6 S100A7 S100A8 S100A9 S100P SAA1 SAA4 SAE1 SAMSN1 SAR1B SARS1 SASH3 SBDS SBSN SCEL SCFD1 SCGB1A1 SCGB1D1 SCGB1D2 SCGB2A1 SCGN SCIN SCP2 SCPEP1 SCRN1 SCYL2 SDC4 SDCBP SDF2L1 SDF4 SEC22B SEC23A SEC24C SEC31A SELENBP1 SELENOF SELENOP SEMA3D SEMA3F SEMA3G SEPTIN5 SEPTIN6 SEPTIN8 SEPTIN9 SERBP1 SERPINA1 SERPINA11 SERPINA3 SERPINA4 SERPINA6 SERPINA7 SERPINB1 SERPINB10 SERPINB12 SERPINB13 SERPINB2 SERPINB3 SERPINB4 SERPINB5 SERPINB6 SERPINB8 SERPINB9 SERPINC1 SERPIND1 SERPINE2 SERPINF1 SERPINF2 SERPING1 SERPINI1 SET SETD7 SFN SFPQ SFRP1 SFTPD SGSH SGTA SGTB SH3BGRL SH3BGRL2 SH3BGRL3 SH3BP1 SH3BP5L SH3GL2 SH3GLB1 SH3GLB2 SH3KBP1 SHMT1 SHOC2 SHPK SHPRH SIAE SIDT2 SIGLEC5 SIL1 SIPA1 SIRPA SIRPB1 SIRT2 SIRT5 SKAP2 SLC12A9 SLC13A2 SLC25A4 SLC25A5 SLC37A2 SLC38A10 SLC39A12 SLC3A2 SLC44A4 SLC6A14 SLIT3 SLITRK5 SLK SLPI SMAP2 SMC1A SMC3 SMOC1 SMPD1 SMPDL3A SMPDL3B SMR3A SMR3B SMS SMU1 SNAP29 SNAPIN SNCG SND1 SNRNP70 SNX1 SNX12 SNX2 SNX27 SNX3 SNX5 SNX6 SNX9 SOCS6 SOD1 SOD2 SOD3 SORD SORL1 SORT1 SOSTDC1 SPAG17 SPAG9 SPARCL1 SPATA31A7 SPATS2L SPCS3 SPECC1 SPINK5 SPINT1 SPINT2 SPR SPRING1 SPRR1A SPRR1B SPRR3 SPTAN1 SPTBN1 SRA1 SRI SRM SRP14 SRPRA SRSF1 SRSF3 SSB SSBP1 ST13 ST3GAL1 ST3GAL4 ST3GAL6 ST6GAL1 ST6GALNAC1 ST6GALNAC6 STAM STAM2 STAT1 STAT3 STAT5A STAT6 STATH STAU1 STBD1 STC1 STIP1 STK10 STK24 STK26 STK3 STK38 STK38L STK4 STMN1 STOM STRAP STRN STRN3 STX12 STX3 STX7 STXBP2 STXBP3 STXBP5 SUB1 SULT1A1 SULT1B1 SULT2B1 SUMF1 SUMF2 SUMO2 SUMO4 SUOX SVIL SWAP70 SYK SYNCRIP SYNE1 SYTL1 SZT2 TAC1 TACSTD2 TADA2A TAF15 TAGLN2 TALDO1 TAOK1 TAOK3 TARDBP TARS1 TATDN1 TAX1BP3 TBCA TBCB TBCE TBL1Y TCN1 TCN2 TCP1 TES TF TGFB2 TGFBI TGFBR3 TGM1 TGM3 TGOLN2 THBS1 THEMIS2 THOP1 THSD4 THUMPD1 THYN1 TIA1 TIAL1 TIGAR TIMP1 TIMP2 TIMP4 TINAGL1 TIPRL TKFC TKT TLN1 TLN2 TLR2 TMBIM1 TMED10 TMEM132A TMOD3 TMPRSS11A TMPRSS11B TMPRSS11D TMPRSS11E TMSB10 TMSB4X TNC TNFAIP1 TNFAIP2 TNFRSF19 TNFSF10 TNFSF13 TNFSF13B TNPO1 TOLLIP TOM1 TOR1A TOR1AIP1 TOR2A TP53I3 TPD52L1 TPD52L2 TPI1 TPM1 TPM2 TPM3 TPM4 TPMT TPP1 TPP2 TPPP3 TPT1 TRAPPC3 TRIM29 TRIOBP TRIP10 TSBP1 TSC22D2 TSC22D4 TSG101 TSLIG1 TSN TSNAX TTC1 TTC17 TTLL12 TTN TTR TUBA1B TUBA4A TUBB TUBB1 TUBB3 TUBB4B TUFM TWF1 TWF2 TXN TXNDC12 TXNDC17 TXNDC5 TXNL1 TXNRD1 TYMP UBA1 UBA2 UBA5 UBA6 UBA7 UBASH3B UBB UBE2D3 UBE2D4 UBE2E1 UBE2G1 UBE2I UBE2K UBE2L3 UBE2M UBE2N UBE2NL UBE2V1 UBE2V2 UBE2Z UBE3A UBL4A UBQLN2 UBXN6 UCHL3 UFC1 UFD1 UFL1 UGDH UGP2 UMPS UNC119 UNC13D UNC5C UPF1 USP14 USP15 USP5 VAMP8 VAPA VAPB VARS1 VASP VAT1 VAV1 VBP1 VCL VCP VCPIP1 VEGFC VIM VPS25 VPS26A VPS29 VPS36 VPS37B VPS45 VPS4A VPS4B VSIG2 VSNL1 VTA1 VTN VWA1 WARS1 WAS WBP2 WDFY1 WDR1 WDR37 WDR44 WDR77 XPNPEP1 XRCC5 XRCC6 XYLT2 YARS1 YBX1 YBX2 YKT6 YOD1 YWHAB YWHAE YWHAG YWHAH YWHAQ YWHAZ ZFYVE16 ZG16B ZNF185 ZYX
